Gene lists read by software from the paper's tables and supplementary files (Rummagene). Names were converted to human gene symbols, whatever the organism studied; row order is not kept.

Genes (72): GAL3ST4, ZNF532, VCL, AFAP1L1, LHFPL2, HK3, PDLIM3, PIP4K2A, PTGS1, PLAU, PDE4A, CTSC, TBXAS1, SLC6A6, ELF4, RASA3, PLTP, PPP1R18, TNFAIP8, CHST11, CDR2L, DAB2, TPM4, ST6GALNAC4, VCAN, MYLIP, PLAUR, CD300A, MSR1, SPRED1, TLR2, ITGAM, RGS2, RAP2B, OLFML2B, LAMA4, B3GNT9, PFKFB3, VSIG4, POSTN, LAMB1, EFNB1, GMIP, STAB1, GPR34, PLEKHB2, OGFRL1, NUMBL, ADPRH, PAM, LOXL2, SLC9A9, ARHGAP18, CD83, PTGER4, ZDHHC7, RAB31, PFKP, MCUB, ADAP2, RGS1, CYBB, SLC7A8, ITGA3, MMP14, CSF1, SLC7A7, FSCN1, FCGR2A, CREB3L1, SRPX2, LIMCH1
Column: 41598_2025_32891_MOESM2_ESM.docx-0-Unnamed_0

Paper: PMC12830787
